Source: Rummagene, which extracts columns of genes from supplementary tables. Genes are given as human symbols even where the study used another organism, and not in the table's order.

Genes (10): BRAF, ALK, EGFR, YES1, KRAS, ROS1, MET, ERBB2, CD274, RET
Column: fonc-15-1470387.nxml-Table_2-Parameter

Paper: PMC11840873
